Paper: PMC12324359
Source: Rummagene, which extracts columns of genes from supplementary tables. Genes are given as human symbols even where the study used another organism, and not in the table's order.

Column: media-2.xlsx-S2_ChronoBMI_Placo_Sum_Stat-Unnamed_2
Genes (9): ADCY3, BDNF, CELF1, FTO, MC4R, MST1R, TFAP2B, TNRC6B, TRPS1

Column: media-2.xlsx-S5_QTL_of_Pleiotropy_SNP-Unnamed_2
Genes (24): ACP2, ADCY3, C1QTNF4, CENPO, DNAJC27, EFR3B, FAM180B, FNBP4, FTO, IRX3, LRP4, MADD, MTCH2, MYBPC3, NCOA1, NDUFS3, NR1H3, NUP160, PSMC3, PTPRJ, PTRHD1, RAPSN, SLC39A13, TFAP2B

Column: media-2.xlsx-S7_Human_TF_ChIPSeq-Unnamed_6
Genes (7): CHD2, FOXP1, GATAD2B, POLR2A, RBFOX2, ZNF143, ZNF600
